Source: Rummagene, which extracts columns of genes from supplementary tables. Genes are given as human symbols even where the study used another organism, and not in the table's order.

Genes (681): AASS ABAT ACAA1 ACAA2 ACACA ACADM ACADSB ACAT1 ACMSD ACOT1 ACOT2 ACOT4 ACOT7 ACOT8 ACOX3 ACSF3 ACSM1 ACSM3 ACSS2 ACTR2 ADI1 ADPGK AFMID AGMAT AIM2 AK9 AKR1A1 AKR1B1 AKR1B10 AKR1C1 AKR7L AKT1 AKT2 ALDH18A1 ALDH1L2 ALDH2 ALDH3A1 ALDH3A2 ALDH3B1 ALDH4A1 ALDH5A1 ALDH8A1 ALDH9A1 ALDOA ALDOB ALOX15 AMD1 AMT AMY2B AOC1 AOC2 AOC3 APIP ARG2 ARHGAP10 ARPC1B ATG12 ATG5 ATIC ATP1A2 ATP1B1 ATP2B4 ATP7A ATP7B AUH AZIN2 BBOX1 BCAT1 BCAT2 BCL2 BDH1 BDH2 BIRC3 BRAF BRCC3 CAD CALM1 CALM2 CALM3 CALML3 CALML4 CALML5 CALML6 CAMP CANT1 CANX CARD16 CARD6 CARD8 CARD9 CARNS1 CARS2 CASP1 CASP4 CASP8 CAT CBR1 CBR3 CCL5 CCNH CD2AP CD4 CD74 CD8A CD8B CDK7 CDO1 CH25H CHAC1 CHUK CIITA CKMT1A CKMT1B CKMT2 CLTA CLTC CLTCL1 CMPK1 CNDP2 COLGALT2 COMT CRK CS CSAD CTH CTNNA1 CTPS2 CTSS CUL4B CXCL1 CXCL2 CXCL3 CYBA CYBB CYP1B1 CYP27A1 CYP2C8 CYP2D6 CYP2J2 CYP2S1 CYP7B1 DARS2 DBT DCTPP1 DCXR DDB1 DDB2 DHDDS DHDH DHFR DHODH DHX33 DLAT DLD DNM1 DNM1L DNMT3B DOCK1 DOT1L DPYD EARS2 EHHADH EHMT1 EHMT2 EIF4E EIF4E2 EIF4EBP1 ELMO1 ELMO2 ELMO3 ELOVL1 ELOVL2 ELOVL3 ELOVL4 ELOVL6 ELOVL7 ENO1 ENO2 ENOPH1 ENOSF1 ENPP3 ENTPD4 ENTPD8 EPHX1 ERCC1 ERCC5 ERCC6 EXOC7 EZH1 EZH2 FADS2 FARSB FASN FAU FBP1 FDPS FLOT2 FN1 FOXO1 FTH1 G6PD GAB1 GABARAPL1 GABARAPL2 GANC GATM GBP1 GBP2 GBP3 GBP4 GBP5 GCLC GCSH GGCT GGT1 GGT5 GGT6 GGT7 GLUL GLYAT GLYCTK GMPPB GOT2 GPX1 GPX4 GPX7 GPX8 GRB2 GRHPR GSDMD GSK3B GSR GSS GSTA1 GSTA3 GSTA4 GSTK1 GSTM1 GSTM2 GSTM3 GSTM4 GSTM5 GSTO1 GSTT2B GSTZ1 GTF2H5 GUSB GYG1 HAAO HADHB HARS2 HCLS1 HEPHL1 HGD HIBCH HK3 HMGCLL1 HMOX2 HPD HPGDS HRAS HSD11B1 HSD11B1L HSD3B7 HSP90AA1 HSP90AB1 HSPA1B HSPA2 HSPA4 HSPA6 HSPA8 HYI HYKK IARS2 ICMT IDH2 IDI1 IDO1 IFI16 IFNAR1 IFNAR2 IFNG IKBKE IKBKG IL18 IL1B IL4I1 IMMP2L INMT INPP5A INSR IRAK4 IRF7 IRF9 IRS2 IRS4 ITGA5 ITGB1 ITPR2 JAK1 JUN KMO KMT2B KMT2D KRAS KYNU L3HYPDH LAP3 LDHB LDHC LIPE MAD2L2 MAOA MAOB MAP1LC3A MAP1LC3B MAP1LC3C MAP2K1 MAP2K2 MAP3K7 MAPK1 MAPK10 MAPK11 MAPK12 MAPK14 MAPK3 MAPK8 MAPK9 MAT2A MAT2B MAVS MCEE MCU MDH2 MECOM MET MFN1 MGAM MGST1 MGST3 MKNK1 MPST MRPL1 MRPL10 MRPL13 MRPL15 MRPL16 MRPL18 MRPL2 MRPL20 MRPL23 MRPL3 MRPL30 MRPL33 MRPL34 MRPL35 MRPL36 MRPL4 MRPL9 MRPS15 MRPS2 MRPS21 MRPS5 MRPS6 MRPS9 MT1H MT1M MT1X MTAP MTHFD1 MTHFD1L MTHFD2 MTHFR MYD88 NAT8 NFKBIA NFYB NFYC NLRC4 NLRP1 NLRP3 NLRP6 NLRP7 NLRX1 NME2 NME3 NME6 NOD2 NSD1 NT5C NT5C2 NT5C3B NT5E NUDT2 NUS1 OAT OPLAH OXA1L OXCT1 P4HA1 P4HA2 P4HA3 PAH PANX1 PCK1 PCK2 PCYOX1 PDHA1 PDHB PDPK1 PDSS1 PDSS2 PFKFB2 PFKFB4 PFKL PFKM PGAM1 PGD PGK1 PGM2L1 PHKA1 PHKA2 PHKB PHKG1 PHKG2 PHYKPL PIK3CA PIK3CD PIK3R1 PKM PKN1 PLA2G10 PLA2G2A PLA2G2D PLA2G4A PLA2G5 PLA2G6 PLB1 PLCB4 PLOD1 PMM2 PNMT PNP POLD4 POLE2 POLE3 POLE4 POMP PPP1CA PPP1R3B PPP1R3D PPP1R3E PPP1R3F PRKAA2 PRKAB2 PRKACA PRKAG1 PRKAR1B PRKAR2A PRKAR2B PRKCZ PRODH PSAT1 PSMA5 PSMA6 PSMA7 PSMB1 PSMB10 PSMB2 PSMB4 PSMB8 PSMB9 PSMC2 PSMC3 PSMC4 PSMC6 PSMD1 PSMD12 PSMD13 PSMD14 PSMD2 PSMD3 PSMD4 PSMD6 PSMD7 PSMD9 PSME1 PSME2 PSME3 PSME4 PSMF1 PSTPIP1 PTK2 PYCARD PYCR1 PYDC1 PYGL QRSL1 RAC1 RAD23B RAF1 RARS2 RBCK1 RFC2 RFC3 RFX5 RFXANK RHEB RHOA RHOG RIPK2 RIPK3 RNASEL RNF31 RPA3 RPL10 RPL10A RPL11 RPL12 RPL13 RPL13A RPL14 RPL15 RPL17 RPL18 RPL18A RPL19 RPL22 RPL22L1 RPL23 RPL23A RPL24 RPL26 RPL27 RPL27A RPL28 RPL29 RPL3 RPL31 RPL34 RPL35 RPL35A RPL36 RPL36A RPL36AL RPL37 RPL37A RPL38 RPL3L RPL4 RPL41 RPL5 RPL8 RPL9 RPLP0 RPLP1 RPLP2 RPS10 RPS11 RPS12 RPS13 RPS14 RPS15 RPS15A RPS16 RPS17 RPS18 RPS19 RPS2 RPS20 RPS21 RPS23 RPS24 RPS25 RPS27 RPS27A RPS27L RPS28 RPS29 RPS3 RPS3A RPS4X RPS4Y1 RPS5 RPS6 RPS7 RPS8 RPS9 RPSA RPTOR RRM2 RRM2B RSL24D1 SARS2 SAT2 SCD5 SEC11A SEC11C SEC61A2 SEC61G SEC62 SEC63 SETD7 SETDB2 SETMAR SH2B2 SHARPIN SHC2 SHC4 SHMT2 SLC11A2 SLC26A3 SLC26A9 SLC31A1 SLC34A2 SLC40A1 SLC8A2 SMOX SMS SMYD1 SMYD3 SOCS1 SOCS3 SOCS4 SORBS1 SOS2 SPCS1 SRC SRM SRP19 SRP54 SRP72 SRP9 SRPRB STAT1 STEAP1 STEAP2 SUCLA2 SUCLG1 SUGT1 SUV39H1 SUV39H2 TAB2 TANK TAP1 TAP2 TAPBP TAT TBK1 TF TH TICAM1 TNFAIP3 TPH1 TRAF3 TRAF5 TRAF6 TRIP10 TRIP6 TRPM2 TRPM7 TST TXN TXN2 TYK2 TYMP UBA52 UCK2 UGDH UGP2 UGT2B7 UMPS VDAC1 VDAC2 VDAC3 VDR WASL XIAP XPA XPC ZMPSTE24
Column: 12943_2024_2017_MOESM2_ESM.xlsx-table6-Table6_Uni_cox_results_for_700_genes

Paper: PMC11083817
